Paper: PMC5979392
Source: Rummagene, which extracts columns of genes from supplementary tables. Genes are given as human symbols even where the study used another organism, and not in the table's order.

Column: ijms-19-01157.nxml--Gene
Caption: reported for the underexpressed, with p-values below 0.01 (Supplementary Table S3). As shown in **Table 2**  List of proteins found differentially expressed in vitreous of patients with rhegmatogenous retinal detachment (RRD) in comparison with macular epiretinal membranes (MEM), with FDR ≈ 0APOA4RBP4LCA5LIDH3AFAM105BPCSK9SERPINA3C9APOC2APOC3PRDM16AFMLRG1PI16KRT13SAA4PON3PDCAKR1A1RHOSAGPDE6GGNAT1ADAMTS1SDCBPSLC2A1IMPG1PROM1HBA1GPM6AGNB1CKBIMPG2PDE6ACRYBB2RPS27AHBBENO2CRYAALCN1HSP90AA1CRYABHBDFBP1YWHAZTRAP1PGAM1RBP1CHI3L1PRDX1TALDO1ALDOCS100A11
Genes (53): HBD, PDE6G, PDE6A, IMPG1, SERPINA3, HBB, OTULIN, LCN1, PROM1, YWHAZ, APOA4, SAA4, GPM6A, RBP4, APOC3, PON3, PI16, PCSK9, PRDM16, KRT13, ENO2, S100A11, CKB, RBP1, HBA1, IMPG2, CRYAA, CRYBB2, APOC2, RHO, C9, SLC2A1, AFM, PGAM1, SAG, LCA5L, HSP90AA1, TRAP1, IDH3A, ADAMTS1, ALDOC, CHI3L1, TALDO1, LRG1, GNB1, CRYAB, FBP1, GNAT1, SDCBP, PRDX1, PDC, AKR1A1, RPS27A
